Paper: PMC7852284
Source: Rummagene, which extracts columns of genes from supplementary tables. Genes are given as human symbols even where the study used another organism, and not in the table's order.

Column: TBSD_0_1873191.nxml--Gene_code
Genes (15): CCKBR, CYP2D6, CYP3A4, CYP3A5, FMO1, FMO3, HRH2, HRH4, SLC22A11, SLC22A2, SLC22A3, SLC22A7, SLC22A8, SLC47A1, SLC47A2
